Paper: PMC13743386
Gene lists read by software from the paper's tables and supplementary files (Rummagene). Names were converted to human gene symbols, whatever the organism studied; row order is not kept.

Column: BLOODA_ADV-2026-020131-mmc1.pdf-1-B220
Genes (7): ATXN1, CD244, CD48, GYPA, ITGA2B, PROCR, SLAMF1
